Source: Rummagene, which extracts columns of genes from supplementary tables. Genes are given as human symbols even where the study used another organism, and not in the table's order.

Genes (6): COL1A1, POSTN, GAPDH, THBS2, TIMP1, CD19
Column: main.nxml-Table_2-Target_name

Genes (5): CD19, TIMP1, THBS2, COL1A1, POSTN
Column: main.nxml-Table_3-Name

Genes (10): COL3A1, THBS2, COMP, TGFB3, CD79A, COL1A2, POSTN, COL1A1, CD19, TIMP1
Column: main.nxml-Table_5-Algorithms_in_cytoHubba

Genes (10): VCAM1, POSTN, CD19, COL1A1, IRF4, CD79A, THBS2, COL3A1, TIMP1, COL1A2
Column: main.nxml-Table_5-Unnamed_2

Genes (10): IRF4, COL3A1, CCR7, COL1A1, FOS, POSTN, COL1A2, TIMP1, THBS2, CD19
Column: main.nxml-Table_5-Unnamed_3

Genes (10): VCAM1, POSTN, THBS2, THY1, TGFB3, TIMP1, COL1A1, COL3A1, CD19, COL1A2
Column: main.nxml-Table_5-Unnamed_4

Genes (10): LEF1, CD19, CLDN5, CD28, FOS, VCAM1, ANGPT2, POSTN, THBS2, TIMP1
Column: main.nxml-Table_5-Unnamed_5

Genes (10): TIMP1, COL1A1, COL1A2, THBS2, VCAM1, FOS, THY1, COL3A1, CD19, POSTN
Column: main.nxml-Table_5-Unnamed_6

Genes (10): COL3A1, TIMP1, TGFB3, COL1A1, POSTN, FOS, THBS2, THY1, VCAM1, CD19
Column: main.nxml-Table_5-Unnamed_7

Paper: PMC10987927
